Source: Rummagene, which extracts columns of genes from supplementary tables. Genes are given as human symbols even where the study used another organism, and not in the table's order.

Genes (36): ZNF786, DDX17, SREBF2, TP53, NECTIN3, EP300, RACGAP1, ZNF610, CTCF, GJA8, ARID1A, GRIPAP1, ANKRD24, RERE, CTNNB1, RHOBTB2, INO80D, HK1, ITIH3, GANAB, DSG2, PRMT2IP, MTIF2, CHSY3, HHIPL2, KSR2, PTEN, SPZ1, JPH3, POTEH, MAP3K1, CLCA2, SLC39A10, NYNRIN, CFAP221, ZNF644
Column: BMRI2022-5432806.nxml--Gene
Caption: genes were explored between high-risk and low-risk patients by χ2 test as shown in **Table 3**  Differential mutated genes between high-risk patients and low-risk patientsTP53PTENANKRD24CTNNB1ARID1ACFAP221DDX17MAP3K1NYNRINHK1RACGAP1POTEHCTCFGRIPAP1HHIPL2REREGJA8MTIF2SREBF2SLC39A10JPH3ZNF786ZNF644INO80DAGPAT9KSR2CLCA2GANABZNF610SPZ1PVRL3C15orf39EP300DSG2RHOBTB2CHSY3ITIH3

Paper: PMC9576376
